Gene lists read by software from the paper's tables and supplementary files (Rummagene). Names were converted to human gene symbols, whatever the organism studied; row order is not kept.

Genes (19): ARHGAP26, CES1, CYP2D6, DEFB131A, DMBT1, FFAR3, FKBP5, HP, HS3ST3B1, KANSL1, LIPM, MYOM1, PCDHB7, POU5F1, PRRX2, SLC51A, SULT1A1, ZDHHC11, ZNF705G
Column: msab313.nxml--Gene_Name
Caption: we found that 24 (∼65%) of these exonic SVs are multiallelic (fig. 3B and **table 1**)  Twenty-Four Multiallelic Exonic SVs (CNV, Copy Number Variation in fig. 2C) with the Top 1% MU (>4.23)KANSL1HPPCDHB7DMBT1HS3ST3B1ZNF705GARHGAP26ZDHHC11CYP2D6POU5F1CES1LIPMCES1P1PRRX2FFAR3LOC649330FKBP5SULT1A1MYOM1SLC51ADEFB131

Paper: PMC8896759
